Paper: PMC10787623
Source: Rummagene, which extracts columns of genes from supplementary tables. Genes are given as human symbols even where the study used another organism, and not in the table's order.

Column: bb-2023-9439.nxml-Table_1-Name
Genes (10): COL17A1, DSG1, FLG, IFIH1, ITGA6, ITGB1, IVL, RIGI, SPRR1B, STAT3
